Paper: PMC5378174
Source: Rummagene, which extracts columns of genes from supplementary tables. Genes are given as human symbols even where the study used another organism, and not in the table's order.

Column: supp_gr.212050.116_Supplemental_Table_S4.xlsx-Breast_Cancer-Supplementary_Table_4_List_of_hypermethylated-promoter_genes_in_breast_cancer_that_use_distal_CGIs_as_alternative_promoters
Caption: Supplemental Material
Genes (32): BCAN C16orf90 CACNA1S CCDC27 CCIN CCL25 CLEC18A CPXM2 CRB2 DMRTB1 DNAH2 DPPA3 DUSP29 GRID2IP GSDMA KRT78 KRTAP5-6 LRFN1 MAEL MYL2 NYX R3HDML RS1 SLC22A11 SMIM21 TACR2 TAFA3 TTLL10 UROC1 UTS2R ZNF185 ZSCAN10

Column: supp_gr.212050.116_Supplemental_Table_S4.xlsx-Kidney_Cancer-Supplementary_Table_4_List_of_hypermethylated-promoter_genes_in_kidney_cancer_that_use_distal_CGIs_as_alternative_promoters
Caption: Supplemental Material
Genes (35): ADPRHL1 ANGPTL6 ATG9B BEST4 C16orf96 CALML6 CCDC116 CDHR4 CRB2 DUSP29 FAM47C FGD5 FOXH1 FOXL1 GRIP2 GSDMA HOXA7 MASP2 MYH7B NAT2 OTOS PCP2 POU6F2 PRPH2 RHD S100A12 SCN4A SLC38A5 STMN4 TAFA3 TBATA TMC2 TRIM72 TRPM5 ZNF843
